Source: Rummagene, which extracts columns of genes from supplementary tables. Genes are given as human symbols even where the study used another organism, and not in the table's order.

Genes (5): SOX2 DNMT1 MET CDK6 CCT6A
Column: ijbsv17p3428.nxml--MiRNA
Caption: an association between NEAT1 and resistance to chemotherapy or radiotherapy in various cancers (Table **7**)  Roles of NEAT1/miRNA/target axis in therapeutic resistance of cancersHMGA2CPSF4PARP1SPAG9BCL-2ACSL4Wnt/β-cateninZEB1STAT3ATG3154c-MetBcl-2WEE1CCND1

Genes (12): CPSF4 CCND1 ZEB1 ATG3 ACSL4 PARP1 SPAG9 HMGA2 MET WEE1 BCL2 STAT3
Column: ijbsv17p3428.nxml--Target

Genes (8): NPC1 FLVCR1 QPCT ATM BGLAP MID1 CCND1 HYCC1
Column: ijbsv17p3428.nxml--Cancer_type

Paper: PMC8416723
